Paper: PMC9707805
Gene lists read by software from the paper's tables and supplementary files (Rummagene). Names were converted to human gene symbols, whatever the organism studied; row order is not kept.

Column: pbio.3001867.s019.docx-0-Upstream_genef
Caption: S4–**S6**  Vertebrate endogenous parvoviral elements that are not derived from proto- or dependoparvoviruses.(DOCX)  Click here for additional data file
Genes (7): MAFG, GRM5, PCDH19, GGT5, BHLHE23, R3HDM2, IL1RAPL1

Column: pbio.3001867.s019.docx-0-Downstream_geneg
Caption: S4–**S6**  Vertebrate endogenous parvoviral elements that are not derived from proto- or dependoparvoviruses.(DOCX)  Click here for additional data file
Genes (7): YTHDF1, IL1RAPL1, PCDH19, MAFG, GGT5, INHBC, GRM5

Column: pbio.3001867.s017.docx-0-Upstream_geneg
Caption: **S4**  Vertebrate endogenous parvoviral elements identified derived from dependoparvoviruses.(DOCX)  Click here for additional data file
Genes (32): TMTC2, STPG2, KLF6, HUNK, USP38, SPATS2L, RBFOX2, CCDC85A, NAV3, ACVR1, PRR14L, SMLR1, PAX5, ADAMTS2, TRAT1, MYH9, KIF6, LRRK2, PNRC2, PIK3C3, NUP42, CEP85L, PDE3A, GRM7, ANKRD1, ZNF385D, TBC1D32, ADNP, RPS12, PTPN13, TPD52, KRT6A

Column: pbio.3001867.s017.docx-0-Downstream_geneh
Caption: **S4**  Vertebrate endogenous parvoviral elements identified derived from dependoparvoviruses.(DOCX)  Click here for additional data file
Genes (34): TLE4, GRM7, MAIP1, PAX5, EYA4, IGSF11, MORC1, KRT6A, PCGF5, FLRT2, RIDA, CNTN1, KCNH8, SGO1, SLC35F1, ACAD8, MYH9, TPD52, USP38, CTTNBP2, AEBP2, TMEM200A, GPNMB, SYT1, KIF6, AFF1, ACVR1C, HSF2, MIS18A, PARD6B, EPHA6, GAP43, SLC6A15, CELF4

Column: pbio.3001867.s018.docx-0-Upstream_genei
Caption: **S5 Table**  Vertebrate endogenous parvoviral elements identified derived from protoparvoviruses.(DOCX)  Click here for additional data file
Genes (29): COL24A1, KSR1, ADGRL4, EFHD1, VPS8, ZPLD1, KLHL1, MIPEP, ME3, OR13D1, OR4C6, BTBD1, CA10, SFRP2, PHF2, CDC73, TRIML1, PDZRN4, HAS2, AGTPBP1, VPS13B, CEMIP, CCDC146, BACH2, RPL7A, KLF6, ENPP2, AGPAT5, KCNJ6

Column: pbio.3001867.s018.docx-0-Downstream_genej
Caption: **S5 Table**  Vertebrate endogenous parvoviral elements identified derived from protoparvoviruses.(DOCX)  Click here for additional data file
Genes (29): PCDH18, UBE2E3, VPS8, AGTPBP1, ZPLD1, FRG1, XKR5, KLHL1, CEMIP, VPS13B, NT5E, KCNT2, OR5AL1, CA10, PDZRN4, FRAT1, AMER2, ITGA6, NOS2, BARX1, COL24A1, ADGRL2, CCDC146, ENPP2, ME3, KCNJ6, NIPSNAP3A, BTBD1, VMA22
